Source: Rummagene, which extracts columns of genes from supplementary tables. Genes are given as human symbols even where the study used another organism, and not in the table's order.

Genes (1280): NEFM HINT1 HNRNPU TTR NHP2 APOB ORC2 DLX1 PRKX NXF2B ACYP1 EMD RIDA SRSF7 VPS26A NUP107 TAS1R1 OR6Y1 FMNL2 OTOP2 SPCS1 PTAR1 IFNA1 GRM1 NUSAP1 AHSG TAF13 SPAST ATP5F1C TPRKB HAND1 KCNB1 ABI3BP EDARADD KATNAL2 CLPB H2AB1 IL20RB NCCRP1 CUL5 OR6C4 STXBP5L CDH9 OR1D2 PPM1E IPPK GTPBP4 PDGFC LBP TAF1D BEND2 ILKAP LRIG1 KCTD5 DCAF12L1 ELMOD2 BCAS4 PUS7 FOXD4L1 TNNT1 SPAM1 SNRNP25 PPP1CC HTR7 CCT6B PRAMEF1 ECT2 NDUFA1 NECAP2 TACR2 UCHL3 DERL2 ACADM CALHM1 MAS1 F11R MFAP2 PPP1R3A SLC39A12 CCNY TBPL2 LTO1 OR6S1 NXF2 GNL3 OR1E1 ADAT2 HYAL4 POLE2 CAB39 RALGPS2 ANAPC4 TIMM9 HBA2 SI LRCH4 SEMG1 OGN ESD TYMS PDCL3 ARF5 CXCL10 ADAMTS20 FRG1 NOL10 POSTN HDAC7 OR5V1 SNRPN SUPT3H LTBP2 KCNA1 MAGOHB FYTTD1 CNN3 HKDC1 NLRP9 CTSF DOK5 CDC42SE1 PRAMEF12 DR1 RXFP1 LYPD6B PARN PCDH11X SACK1B ENO2 RSAD2 KLF13 ANXA3 BCKDHB OMD LYN TVP23B NRXN1 SH3BGRL2 OR6C1 BIN1 BAAT EPB41 MAP2K2 TRPM1 ABCD2 HGS KITLG HINT2 LIN7C CUTA SH3GL1 IRX6 SPRY1 SENP2 SF3B6 STOML2 PFDN2 LIPE AQP12A OLFM4 GNPAT CCT8L2 CYP2C18 NAA40 PCED1A HSDL2 SIL1 SORCS3 COPS2 SRI NRAS HSD3B1 PRM3 NFYC GSTK1 BRINP3 OR5W2 CTBS SCFD1 FBXW10 ITPRID1 CEACAM5 ANKRD34C EMP1 HMBOX1 FGA KRT6B PPP2CA CRLS1 CPA1 FARSA HDDC2 TSEN2 CCNC H1-10 CACNA1S CHL1 HECTD2 GALNS ATG10 CPXM1 ACSM2A NUB1 ALOX15 IFI44 LEFTY2 SFT2D2 SERP1 CDH19 GMCL1 SYK KRT6C RPGRIP1 ARPC5L ARL4C CTPS2 ARPP19 CSDE1 CAPNS1 RBMXL3 BOD1 NHLRC3 RAP1A GREB1L HTR4 SLC32A1 LYRM1 HPGD NAE1 HJURP GUCY2F CRP CT45A1 MYBPC1 PARK7 SERPINA4 ANTXR1 EBPL PGK2 MAGOH AMPD1 PLRG1 SCARF2 NTPCR LAPTM5 CACNA2D1 OTX2 PAAF1 LCT FOXA1 PGLYRP2 PCMT1 CANT1 GRIA2 FOXD4 FRG2 AAMP RBP4 COX7A2L ELFN2 FGG LCP1 PDHA2 SPC24 IDH3B LRRIQ4 EFCAB7 FANCL BZW2 PRDM14 POTEH IMPDH2 CYP2B6 SERPINA11 MTM1 ISX PGM2 GP5 CARM1 CFHR2 HIBCH POU6F2 HABP2 NET1 SELENOW PPP1R8 F9 KNG1 MPV17 SPPL3 SLBP POLE3 CLPTM1L IVL GAGE12F CCS RBX1 RARRES2 RFWD3 PCSK2 GMFB PPP2R2D ABRA HSD17B14 ASRGL1 CRIP1 IFT57 PPIL3 KYAT3 EVX2 TGFBI CRCP FCGR2A DCTD RANBP3 HRAS HNRNPD GOLGA1 RASA3 AP1M1 LCMT1 APRT CLOCK SPG7 PPP5C C8B ALX1 CLTA HOGA1 ARPC2 CHAT DDX1 ARFGAP3 PTEN DIAPH2 SPTLC2 PARL PAFAH1B3 LGALS9B FSD1L ANKRA2 SLC10A2 NAPB MYT1L LMOD2 SF3A2 CENPU CRBN SAAL1 DYNLT2B UBL3 GPR3 DCLK3 HERPUD2 DDX41 MUCL3 DTD1 LRIT1 EFTUD2 COL11A1 GABARAPL2 ERP44 CALR3 ARID3A SEC11C H2AC11 CDC14B RNF128 DARS2 CLGN HEXA LDOC1 ALG6 ST3GAL4 SLCO1C1 PSMA3 HIVEP3 TAPT1 RGPD4 HNF1B ATF1 DENND1A EIF1AX NFU1 NDRG3 SSBP1 CT47A12 PRAMEF9 HOOK2 PRPS1 SYT16 DENND2D TTC8 NEUROD1 CALM2 GPR149 STK11 MGAT5 KLK6 AP1AR LIM2 ABCC12 ACTA2 ARL3 OR10A2 SCCPDH PDIA5 KIR2DL1 LGI1 BRMS1L SNTG2 CSRP1 CEP70 ELOF1 SNRPC PSENEN DPM1 GJA10 PPEF2 POLDIP2 C8A IMPG1 MTMR1 HSF1 SIM1 PPP3R1 MYPN NDUFAB1 CYTH3 TOP2A GRXCR1 TPCN2 BANP CHRM3 ARHGAP28 ALOX15B RGPD5 RHOA GALNTL5 PSMB7 CACNB2 PKDREJ MRGBP ALPI FETUB MCAM ELMO1 MTPN SACM1L NAT9 DES MAL2 ABAT RPTN GSAP GYS2 ALDH1L1 POLB TOMM5 CREBZF NANOG BCAT1 GRIN3A PTHLH MEA1 ESYT1 HP1BP3 TARBP1 AVL9 AKT1 DIMT1 ASIC4 LZIC LUM IL12B RDH13 ELN CABLES1 CELF1 HNF4A CNGA2 CRNN DDB2 COG6 CSHL1 BAX ANKUB1 MUC12 AXIN2 PPP1R12C COX5A BAGE5 SELENOP NSG1 KLHL40 HCN1 CPOX SAP18 CRYM ID2 KCNK10 DLL3 EMC2 MRPS21 AKAP4 CRTAP COA5 CNDP1 UBA6 CHKA NPC1L1 TG PRELID3B AMDHD1 FBXO5 TMED2 MMADHC FAP IL9R RPF1 TCEAL1 ATXN3 PRKAR1B CYP11B1 NME2 HLTF CDKN1B RBMXL2 NDC80 CSMD1 GCM1 GNAI3 IDH2 LTA4H LCE1C NAGK KPRP CER1 PKLR F13B GID8 TTF1 DPPA3 OTOG CPN2 CSNK2A3 GHSR KDM1A RGSL1 SPIN1 MED10 SPON1 DRD1 RRM2B MXRA8 MGP TEX13A CLCN1 ATP11C TBXT DCTN2 TICAM1 EED CHMP6 MSI1 NDUFC2-KCTD14 CNGA3 EXOSC5 EDF1 ABCB11 SCN10A SSRP1 ETFA DLGAP2 ITM2A ARRB1 JCHAIN OPA1 EBAG9 RAB14 DHDDS MCUB HLA-DRA GAB2 PIGP XPO1 LMBR1 HRG ARHGEF25 PKD2L1 MRPL13 MEPE PIK3R2 CDC25A ISL1 UXT EMX2 GTF3A IGFBP7 OSGEPL1 IDI1 MXD4 DNTT DGCR8 DKK1 CDK1 S100A4 MAGT1 GOPC MYO18B ECSCR GRINA ARHGAP4 PLB1 CCNB1IP1 OR8D1 GCNT3 HNRNPLL INSL4 EYA2 RYBP LAX1 PEX7 NSMCE4A EIF1B VAMP7 ALOXE3 HMG20A IGSF3 GCA PPT1 FCER1G CLHC1 MAF1 MAT2A EAPP FCAMR CBFB DCAF8L2 RFX4 HTR3D CASP14 AMHR2 PPP2CB ASPN DCUN1D5 CDK2AP1 SNX6 RP1L1 SDHAF3 BCAP29 TXK GCFC2 DPY19L3 GH2 TAAR2 THBS2 MACROH2A2 DSG1 G6PC1 PRPF4 SLIRP CNTN5 LARS1 FCRL4 EIF4EBP1 XAGE1A EEIG2 DRAM2 PI4K2B RUFY1 PICALM NID2 PITPNB SRPRB RMDN1 MCTS1 BCL2 NIPSNAP3A MAU2 CAPZA2 SEC61G BDKRB1 HS6ST3 SNAP23 RNPC3 FIS1 CLCA1 NDUFAF6 SRD5A1 MTPAP PIK3C2G KLRF2 PCGF3 ELF5 DYM GTF2A2 DIXDC1 KIF26A GMPR RPA1 GPM6B CTSK PIAS1 KLHL38 CLNS1A INSIG2 TIMP3 MTF2 MPHOSPH6 SHBG GALNT3 MITD1 MACROH2A1 ANKH FYCO1 GLMN ING4 GRB10 SIX6 LRRTM4 TM9SF2 SYT14 MALT1 DAZAP1 OR7A17 ZFAND1 DHX36 NPC2 H3-3B GOLPH3 MTX2 TMOD1 SMCHD1 FBN1 SPRR2D RAB6A CEP112 MRS2 CDH10 CTNNAL1 CHI3L1 PGRMC1 MMP11 NOP10 KCTD2 GDA NDUFB5 PMPCB GTF2H2 PLAT NDUFC2 PSMG1 C7 SAP30L RBP3 GAN LAMTOR3 MKLN1 VBP1 CACUL1 PHKA2 BEST3 YWHAQ USH1C LIN9 RTCA PTPRH OR6C65 KPNA5 UBTFL1 CPEB1 BID RCVRN CETN3 CNTNAP2 CREB1 RFX6 SMURF1 DHRS9 ABHD12 EFEMP2 COL3A1 MMP2 ACSM5 DLAT MALSU1 MSRB2 ORMDL1 MBD3L2 NADK2 EFNB1 ITIH6 HPRT1 HNRNPCL2 SLC35F4 EXOC2 MRPL58 CDC16 MAFB ADH7 RRAGB ASB15 SCML2 IGFN1 RPRD1A UBXN2A MEIS2 NXPH3 THOC1 PLK1 CBX3 NARS2 NCS1 NIP7 OPN1LW DAP3 SPTA1 FER1L6 DPH5 RPP14 PCYT2 TAGLN DGAT1 UFC1 NIM1K STRBP ABCG8 PAPPA2 HUS1 SPOP PITX2 TANK APBB2 EGFL6 PSMB1 FPGS FSCB ALDH3A1 TNPO3 GDE1 ERLIN2 DPPA2 MPO ENPP7 ILK EXD1 ATL1 GLO1 BNIP2 PITPNA ENG SLC71A1 B4GALNT2 CYLC1 CLASRP RHO MTHFD2L AGXT MFGE8 KHSRP FADS6 AFP ME3 DCAF8L1 GNB1 ESR1 SMAD4 ICA1 DDI1 A4GALT GRIN2B SULF1 TRIM42 PRDM9 ONECUT1 HACD3 KLHDC10 FIG4 CASK MFN2 NEK7 TOP2B NCF2 GOLGA7 PTP4A3 TENT4B OPRM1 PRKAR2B NCLN IMMP2L AGK SERPINB5 IMP4 MCHR1 EEF1E1 DCP2 FLG2 HNF1A PCDH15 IARS2 KHDC3L EDC3 NCBP1 SPATA22 CNPY3 ACAT1 IFI27L2 SHCBP1L RIMBP3 TAS2R16 TDP2 RP9 GOLGA6L1 CUL4A PLA2G4A PRPSAP2 CUX2 OR10G2 DDX39A PABPC1L2A FGF7 NBN SPG21 MFN1 SACK1C PTBP3 PAPOLB HBB SUMO1 PLA2G4F DPP4 CPSF3 SPRR3 PRAMEF11 OR6B2 CSH2 KLHL10 RFC2 AZIN1 HRH3 PLCZ1 NDUFS6 PRIMPOL PPHLN1 OSBPL3 CDH26 POMP TFAM MC2R TUBA3E AGBL1 NTAN1 CA5A UBL4A PDRG1 PADI1 MYF6 KIRREL1 DEAF1 DNAJC10 INPP4A COPZ1 DMD GFI1B JAM3 EIF2B1 EPHA8 LMNB1 NFATC2IP PTS GINS1 MMP9 PMP22 ERN2 DIO3 PTCD3 DNER PCBD1 CASD1 HGD TEX28 E2F7 ARMC8 CHIA IL31RA PPP6C BEX4 RDH10 COX5B CCDC116 GTF3C6 RNASEH2C FCHSD2 CEBPZOS SNRPB2 HSBP1L1 LRTM3 DNAJB9 NMRK1 HOXA1 PGC SH3GLB1 AGPAT1 UQCRC1 UXS1 HSPA12A CCT4 NFIX RWDD3 LSM7 PARP2 PSPC1 PRMT1 GPX4 MOB4 BRK1 AP2S1 PCID2 FGB CCNE2 ACOT9 METTL6 MYOM2 CWF19L1 DHPS CHMP2B NPFFR1 LDB1 RAD51AP2 ECHDC1 PDILT GET3 TIAL1 ATXN7L3 KCNQ2 PSMA5 ACTL6A ELOVL1 BPIFA1 PKHD1 QDPR KCNH7 ARFIP1 SFN OPN5 ADCY7 BBIP1 SH3KBP1 NIPSNAP2 PSEN2 DCN GEN1 ACTR6 CSNK2A2 ENOPH1 MAD2L1 PET117 CIDEC CLIC5 PPBP COMMD10 PLN ACR OR9G4 ITGB8 PSG1 SCO2 PRR21 FLOT1 NAIP EBLN1 PASD1 EPPK1 UBP1 BST2 MYH1 FRMD7 MPPED2 HAUS2 DNAH8 OGFRL1 NUDT9 PAX1 RRP36 PTPN4 UQCRH TAF1L POP5 KAT5 SURF1 CCR2 BOP1 HEPHL1 GABRA1 MEP1A NCAPG CCL2 NT5DC2 RXRB NSMF BACE1 PPIB PPP2R5B SORT1 NKX2-1 RUNX2 CAPN7 CKS2 STX8 BROX TMPRSS15 HADHB MAN1A1 TRMT44 LMO4 ARFRP1 KERA SMNDC1 SERPINC1 GART CCDC63 MIP TMSB4X AIFM1 CHCHD6 MANEA CTAGE1 DUSP29 MELK COPE CD109 HOXD13 NLRP10 ARHGEF2 CSNK1G3 NR2C2 EFCAB11 ANKRD62 WT1 VHL PIWIL3 FREM2 SAR1A SNURF PLK3 ITGA9 MAGEB10 PWP1 CENPI CTCFL CYBRD1 CXCL11 SHH CSAG1 CYP8B1 RELN NRBP1 USH1G SGPL1 SIRT4 TXNL4A RARS2 AMY1A ISOC1 AGPS PDK4 KIF4B NOX1 INTU APOC1 TATDN1 GK2 PLOD3 NPSR1 CCZ1B DSCAM RAB11B LAPTM4B PRKACA PSMD13 INPPL1 NFYA PRLR MOCS2 HTR2C MCCC2 MUC5B BMP15 RPGRIP1L LRRC31 CPZ PPAN OR7A10 CTDSP2 DNPEP DUT DPYSL3 CAGE1 PEA15 HMGCL GIPC1 RARS1 SAMD1 UBQLN1 AUH CASR PPIF VCX3A NEFL COL16A1 CDC34 NYX RALY NR1H4 MTA2 COX15 MIA2 BHLHE22 TXN PIP4K2A FES RCOR1 BPIFB1 PSMD14 ACTR3B MLIP PABPC1L2B TAS1R2 SPOCD1 GMDS POLR2A ASF1A OARD1 CARS2 HAVCR1 FKBP3 KLB RFK OR8D4 IQGAP3 SMOC2 SWI5 P2RX4 TXNRD3 NPRL2 MCM6 HIBADH GTF2E2 NCAN SSR4 HJV BTBD1 SAMHD1 GUCA1A RFC4 TNN DRAP1 SNCA MTCH2 PAH KDSR GUK1 CLEC4M SFRP4 PICK1 ENAM KIF2B SF3B5 COX7A2 RPE65 FANCD2 FASTKD4 DNM1L RER1 RTCB TINAG FBXL13 UBE2V2 CYP4F8
Column: Table4.XLSX-TS3-Supplementary_Table_S4_The_mapped_regulatory_network_of_OvC
Caption: Click here for additional data file

Genes (1308): PCID2 TCEAL1 TM9SF2 GPX4 PRAMEF9 MMP2 LGALS9B IMPDH2 OSGEPL1 HRH3 FANCL AXIN2 LIPE WDR87 LCMT1 IDH2 BROX PTCD3 HCN1 PRKX XAGE1A DDX1 VPS36 RASA3 GMPR UNC5D EPPK1 STK11 TCHHL1 SSR4 INSIG2 SFRP4 CDC16 RDH13 COL3A1 CANT1 NRBP1 POLE3 TWF2 MC2R TOPAZ1 OR6S1 BACE1 ARFGAP3 MTX2 TNPO3 KPNA5 UBTD2 RNASEH2C ALDH3A1 TXNRD3 NFIX TECRL IMP4 MAD2L1 CT45A1 PRLR NOP10 ISOC1 PELI1 MAGT1 HSDL2 BBIP1 GNB1 NCAN GUCY2F YIPF4 UBP1 FBXL13 NHP2 CHAT REG4 HSF1 MFSD1 CNDP1 EMC2 GPR149 LGI1 WDR19 ESR1 CUL4A NUDT9 SPANXN2 DPYSL3 MSI1 SCN10A KLK6 TFDP3 SURF1 GNPAT AGPAT1 PDGFC PPIAL4F NCCRP1 NAE1 MRPS21 THOC1 IPPK NOL10 PPP1R8 PPP3R1 VCX3B HKDC1 SERP1 EIF2B1 RRAGB RBP4 DIMT1 WDFY1 ZDHHC2 ST3GAL4 PTBP3 PIK3R2 PSENEN TRUB1 C8B BOP1 LMNB1 GRM1 SPG7 SPAST HRG SPOCD1 SDR16C5 DAP3 DNTT SLC71A1 COMMD10 KERA SRPRB CUX2 CUTA TEX35 ZIM3 ARF5 EDF1 DKK1 DEAF1 TDP2 C8A LCE1C FLOT1 MYOM2 UBTFL1 CCT6B MFN2 RPGRIP1L CACUL1 TMSB4X CASP14 LTBP2 APRT USH1G PPIL3 CSNK2A3 XAGE1B NR1H4 MYT1L ATP11C MYO18B UBL3 OPA1 NDUFS6 PGRMC1 PASD1 GAGE12F OTOP2 RNF128 PAX1 ACTL6A LBP MED10 KLF13 SERINC5 PGLYRP2 CTNNAL1 H3-3B HNRNPLL NFATC2IP VSX1 NDUFAF6 F11R DPM1 E2F7 CRP NR2F6 ATP5F1C NTAQ1 POTEB2 GNAI3 TCHH DHPS TWSG1 IFNA1 CTDSP2 XRCC3 DCP2 FYTTD1 NRAS OR7A10 COX7A2L SALL3 PRPS1 EXOC2 KCNA1 RABGGTB SLBP USP26 GMFB TENM1 IRX6 TAF13 LMO4 THOP1 FETUB KLHL10 NARS2 TFAP2D DRD1 RFK HJV FCER1G ACTR6 STARD3NL GRINA UQCRHL RRM2B B4GALNT2 TSC22D4 FOXD4L1 HGS PARN GMDS TARBP1 SIL1 CLCA1 RFX4 NDUFC2 GFI1B TIAL1 ZSCAN4 EGFL8 TCN1 SIRT4 CXCL11 RARS2 PRR20A INPP4A PCDH15 TECPR2 TAPT1 PFDN2 RARRES2 SPPL3 MGP MEPE SCFD1 GALNTL5 PRDM7 GCFC2 ARL4C MFAP2 TRMT44 PRR21 CTSF HNF1A FN3KRP CENPU MRPL58 ILK CREB1 FGA BIN1 HRAS PMP22 OR8D4 SERPING1 ARHGEF2 RNPC3 FKBP3 CACNB2 RAP1A G6PC1 XIRP1 SNX6 POLR2A NEFL MYBPC1 HMCES RPP14 PILRB DDX41 SELENOW NYX PSMB7 CAPZA2 HADHB TFAP2B PLA2G4A POM121L2 TAF1L MEA1 TSEN2 LZIC ORMDL1 NIM1K CASR UFC1 RANBP3 RGSL1 MFGE8 PSEN2 STAB1 UGT1A10 SMURF1 PAPOLB EBAG9 PTGR3 CHRM3 CRNN MARCKSL1 CSH2 LEFTY2 PPP2CB FGFBP3 SIM1 TEX13A KCNH7 PRAMEF12 MAP2K2 TAP1 PSPC1 DHX36 RDH10 ELN TANK TMEFF1 FES SMOC2 VCX VSTM2A MAGOHB BOD1 FER1L6 GTF3C6 UGT3A2 SRD5A1 UXT SPSB1 OPN5 SSTR1 SUMO1 FBXW10 CRTAP ACAT1 CYLC1 GLMN SLC39A12 POU6F2 SYT16 STRBP ITIH6 LIN7C POP5 WWOX PSMG1 TGM5 MPHOSPH6 VWA5B2 SI CYTH3 SFT2D2 KATNAL2 VBP1 F13B TMEM37 TRIM42 MUC12 ITM2A ZW10 RCVRN GJD4 TIMP3 OMD SPINT2 CTCFL CENPI HIBCH STX8 GK2 FANCD2 TAS1R2 ZIC2 SPIC SGPL1 MAGOH NPC1L1 PITX2 USH1C PET117 THBS2 SERPINC1 CTPS2 MALSU1 OR6C1 GUK1 NUTM1 SENP2 BPIFB1 CIDEC OTX2 HSPA12A HOOK2 RASSF8 TLE2 NAPB EPB41 RUFY1 TRPM1 UBL4A SNTG2 MFN1 UGT3A1 BST2 GUCA1A PPP1R12C NIPSNAP3A FMNL2 NCLN OR6Y1 CACNA1S RRAS PPAN CNN3 LDB1 PUS7 PDHA2 FCRL4 PPP2R2D RMDN1 MTPAP GOLGA1 P2RX4 BCAT1 UMOD DARS2 TPCN2 ULBP2 MRGBP PLCZ1 MELK IMPG1 MCM6 GP5 FBXO5 PROKR2 NIP7 KIRREL1 RGPD5 CCS NTAN1 FRMD7 PKP1 TMEM132D SFN GIPC1 HTR4 MTPN VAC14 ECHDC1 PDRG1 ZNG1F SF3A2 TUBA3C PPP6C PSG8 CRIP1 PAH CALM2 RYBP KLB SLCO1C1 SHBG FGF7 BAX CCNY OR5W2 PLN ARMC8 HABP2 CDH9 PHF11 NCBP1 RXFP2 SPOP NCS1 ZNRF2 NECAP2 IQGAP3 SRM MTMR1 HAVCR1 PSG9 LUM PRDM9 PADI1 GPM6B RBMXL2 WT1 DSCAM POTEG IGFBP7 NANOGNB VAMP7 KCNV1 KDSR IFT57 RP9 TENT4B MLIP GPR3 NIPSNAP2 SERPINA11 AFP IVL HP1BP3 SELENOS PCYT2 RPF1 PRELID3B RUNX2 PSG1 UCHL3 TUBA3E STRN4 KLHL38 ENOPH1 SPCS1 PPP1CC NKX2-1 SPZ1 MPV17 PWP1 RIMBP3B MRPL13 HLTF PRKACA RTF2 FRG1 RXFP1 SFMBT1 KIF4B PPP2CA CYP8B1 MCTS1 HSD17B14 ACSM5 ELMOD2 TINAG MTCH2 TAS2R7 PLK3 H2AC11 MYH1 OR7A17 DCAF12L1 MTHFD2L FCHSD2 EEIG2 TNN CCT8L2 CYP2B6 PCMT1 HPRT1 OR10A2 ZDHHC13 HJURP SMYD2 HUS1 CLIC5 STYXL1 UXS1 SCARA3 TYR CDK1 PARK7 EED COPZ1 NUB1 KAT5 PPBP SNCA CSRP1 SERPINA4 SEC61G HTR2C XPO1 TPD52L3 GHSR GTF3A PSMD13 RPGRIP1 FCAMR KRT9 ASPN PCSK2 YPEL1 ME3 OSBPL3 CLHC1 SOX30 TMIGD1 SCML2 GLO1 PIAS1 AGXT MPO NOX1 SAP18 GFUS CRLS1 ONECUT1 CASK SIX6 MAGEC3 ING4 MPPED2 TAGLN MTM1 NDUFB5 F9 ARRB1 COX5B TAF1D DCAF4L2 CHMP6 ERLIN2 DGAT1 SRI NRXN1 SAMHD1 DLX1 RHO RFC2 SNRPB2 CETN3 DLGAP2 FOXD4 LRCH4 NANOG KCNB1 PTCHD3 SPRR2D ACOT9 RBM38 NUP107 COL16A1 ARFIP1 PKDREJ KCNK10 DENND1A CXCL10 PPIAL4D MORN1 POTED COX7A2 SPTA1 PRKAR2B EDARADD LAPTM5 PSMD14 KPRP ETFA CALHM1 SHCBP1L LYN MUC5B ISL1 NFYC CNGA2 FCGR2A TAS2R16 GTF2A2 PKHD1 HINT1 TRPC4 GAN PCDH11X PDCL3 TPTE PDILT LRIG1 NXF2B SH3GL1 SNRPN CEACAM5 CRYM RAB14 MMP11 LSM7 GART TBPL2 ERN2 SEMG1 TSNAX GCNT3 SELENOP CHL1 CTSK PCBD1 TGFBI PSMB1 CEP70 GH2 CEP112 UBXN2A KRT6B NPSR1 DTD1 PRDM14 UROS NYAP2 PRSS35 NBN UBA6 BANP MOGAT1 SHH NFYA LAPTM4B LAMTOR3 PIGP CHIA PRPSAP2 TOP2A SRSF7 KLHL40 MAT2A ACTR3B TNNT1 SNRNP25 SACM1L SMAD4 HDAC7 GNL3 TXNDC2 EFCAB11 LARS1 TTR VPS26A CBFB PLB1 ARHGEF25 SNURF HBA2 NFU1 HTR7 CAB39 DIAPH2 YWHAQ IDI1 HNRNPCL2 CDC25A MOB4 FRG2 LIPK DNAJB9 ZSCAN5B FLG2 HSD3B1 POSTN SULF1 SPATA22 ZFP57 CCNE2 NEK7 TMA7 EDC3 WDR83OS ULK3 TG ARID3A STXBP5L NPRL2 PGM2 PPT1 PRM3 MAF1 TPRKB SWI5 MAPK15 RAG2 LDOC1 IARS2 SPON1 ZC3H15 DYM FREM2 OR1D2 IMMP2L PPIB NDUFC2-KCTD14 METTL6 NT5DC2 LCT GRIN2B TYMS CCT4 SLC35F4 ELMO1 MRGPRX1 TRMU AHSG CHI3L1 GEN1 PITPNB MIA2 GDE1 TNNT3 RNASE10 CRBN PLGRKT SSBP1 TSPAN1 CLCN1 NXF2 LEMD1 PAAF1 GABRA1 SNAP23 YAE1 TTC8 RAB6A FIG4 HMGCL MALT1 RPTN ALOX15 NDRG3 TFAM SYT14 MAL2 TNFSF18 FYCO1 ZFAND1 MAU2 RELN POLB ARPC2 SLIRP UBXN6 HNF1B CPEB1 UQCRH PDIA5 TIGD3 PLK1 RCOR1 MMP9 SMCHD1 HIVEP3 HYAL4 NDC80 ABCG8 COG6 DOK5 CDC37L1 PPHLN1 PSMA5 HPGD LYRM1 COX15 DPPA3 ANKUB1 LTO1 SMNDC1 SPC24 MATN1 MOCS2 APOB PRAMEF1 NXPH3 DUT CMTM3 VCX3A TNR KDM1A SPTLC2 AKT1 CLGN TAAR6 PPP2R5B OR6B2 DDB2 POLE2 UMODL1 SPIN1 CACNA2D1 GID8 RER1 BCKDHB TTF1 CDC34 HGD PRPF4 DCTD PABPC1L2B WNT8A TNP2 HMG20A RHOA DCAF8L2 GTPBP4 FOXA1 HINT2 KHSRP RGS1 PLA2G4F CCR2 SORT1 AMY1A NLRP9 MACROH2A2 GLT8D2 JCHAIN CYP2C18 SF3B6 POU4F3 PAFAH1B3 PROKR1 SLC9B1 ARFRP1 RALY APOC1 PPM1E COL11A1 DYNLT2B OR8D1 MYF6 KNG1 PRMT1 SPAM1 MCHR1 WTIP PI4K2B SPG21 CDH19 PPP6R1 SERPINB5 PTPN4 GTF2H2 VPS33B CDKN1B OPN1LW NDUFA1 PARL TAS1R1 PRAMEF11 ECT2 OLFM4 SYPL1 TDRD7 ARPC5L TXK IL12B PDK4 NR2C2 NUSAP1 FSCB ICA1 AP2S1 ENG TATDN1 UBE2V2 FBN1 CELF1 TUBAL3 IDH3B CARM1 GAB2 ERP44 GOLGA7 ESYT1 CDC42SE1 ZNF740 GDA FRG2C KCTD2 RAB11B ESD RBMXL3 RALGPS2 PSMA3 PICALM SESN3 PPIF EIF1B RARS1 RTCB USP17L10 MACROH2A1 PRTFDC1 BRK1 OARD1 SLC32A1 DHRS9 TBXT IL31RA SORCS3 NEFM UGCG EFTUD2 CLTA HAND1 BCL2 FGB OGN COPE POTEH RFC4 MANEA RSPH6A PARVB ENO2 USH2A RSAD2 FITM1 MKLN1 KLRF2 ELFN2 STOML2 PMPCB SUPT3H HEXA MEIS2 DSG1 TEX28 PIGR DCTN2 SH3KBP1 KIR2DL1 PITHD1 HLA-DRA DNAH8 CNTNAP2 PPP1R3A RIMBP3 FGG POLDIP2 LCP1 MXI1 MGST2 MMADHC KYAT3 CKS2 KCTD5 GINS1 MIP EPHA8 RXRB COX5A FIS1 COPS2 NME2 DCN VHL NAIP MTF2 TICAM1 EMD UGGT2 DRAP1 DNM1L TMED2 TSSK4 INPPL1 MGAT5 NID2 MEP1A PHKA2 EFNB1 CWF19L1 H2AB1 PTHLH ID2 UFL1 NCF2 MCAM NSMCE4A KRT6C TIMM9 PAIP2B GMCL1 SSRP1 XKR3 SCO2 TVP23B MAFB UBQLN3 PCED1A KITLG FARSA PTEN MAN1A1 EIF4EBP1 OPRM1 IL20RB NMU CHCHD6 ZAN NTPCR DCAF8L1 TOMM5 ALOX15B HNF4A HNRNPD PRIMPOL GCA HDDC2 CCL2 PKLR POMP DPH5 RTCA MTA2 CABLES1 NDUFAB1 ITGA9 SAR1A SCCPDH SLITRK1 ZFAND6 TOP2B DMD PPP5C NIPSNAP1 PLOD3 TNS4 CYP4F8 HMGN3 UBQLN1 HCRTR2 OR1E1 RIDA PKD2L1 PTPRH PLRG1 PICK1 SPRY1 XYLB PXDC1 GOLPH3 QDPR MYPN SFI1 GOPC THSD4 LIN9 CDH26 NPC2 RFX6 NLRP10 SAAL1 EFEMP2 TTLL6 NGRN OPRPN AUH TXNL4A KCNQ2 OR6C65 TPH2 PRKAR1B DHDDS CHKA SAP30L TMTC1 PTS CLPB EMP1 HOXD13 LRRIQ4 VRK1 LMOD2 INTU SUN3 PGK2 SF3B5 DPP4 IL9R MXRA8 OR10G2 HNRNPU DNAJC10 TYK2 DCUN1D5 GABARAPL2 HIBADH ASB15 SNRPC NADK2 LRIT1 PEX7 GSTK1 TACR2 SPRR3 DRAM2 JAM3 DNER NCAPG UGT2B10 CAPNS1 TXN RPRD1A KLHDC10 LAMB4 UQCRC1 FSD1L EIF1AX SEC11C RRP36 OTOG ELOVL1 ATP23 CPSF3 TBX15 KIAA1143 HOGA1 CDC14B NEUROD1 RFWD3 TAAR1 EMX2 RBP3 DENND2D PARP2 BMP15 ILKAP MRS2 DDX39A RPE65 GRIA2 ITGB8 LIM2 PIK3C2G PITPNA PTDSS1 OR5V1 PGC MBD3L2 SAMD1 HACD3 CSNK2A2 LRRC31 PIP4K2A MCCC2 THNSL2 NAGK KIF26A DR1 TMOD1 RP1L1 HBB GABRQ GRB10 RBX1 MSRB2 LTA4H ORC2 SH3GLB1 PCGF3 GALNS GYS2 IFI44 GRIN3A OR9G4 FPGS BEND2 CUL5 PTCHD4 FASTKD4 NSG1 S100A4 FAP NAT9 GTF2E2 DLAT RPA1 SPDYE2B TMPRSS15 CTAGE1 PPEF2 EXOSC5 PLAT GCM1 KIF2B DGCR8 PTP4A3 PAPPA2 SLC10A2 BAAT PEA15 LMBR1 EYA2 GSAP OR6C4 SYK EFCAB7
Column: Table4.XLSX-TS3-Unnamed_1
Caption: Click here for additional data file

Genes (64): NEFL CDC16 HRAS PRKAR2B LCMT1 DMD NRAS PPP2CA RBMXL2 PTEN SNAP23 IQGAP3 HSF1 KLB SPRR3 MYBPC1 CDK4 RBMXL3 NXF2 SPTA1 XAGE1B NXF2B RALY DES RPTN RHOA SORT1 TOP2A CCT8L2 EFNB1 PPP3R1 PPP2R5B PRKACA TMOD1 IVL PASD1 PRKAR1B PLCZ1 PPP5C SPRR2D CDK6 TCHH DDX39A PICALM AP1M1 ISL1 CCT6B TXN LCE1C ARPP19 RPA1 CELF1 TANK CASP14 PIK3C2G PRKX FOXA1 NCF2 CT45A1 TNNT1 TFAM XAGE1A CLTA PPP6C
Column: Table5.XLSX-Sheet1-Supplementary_Table_S5_Module_classification_by_MCODE
Caption: Click here for additional data file

Genes (126): MAGT1 PPP2CB CCS FES IMMP2L KIF26A MAP2K2 CLGN HTR2C MFN2 PARN ANTXR1 TAS2R16 OPA1 DHDDS NEK7 MGP DCP2 SLC32A1 CPEB1 GOLGA1 COPZ1 TAS1R1 NAIP CBX3 DCTN2 MFN1 SFRP4 CLCN1 ABHD12 SAP18 CALR3 DLGAP2 ARFRP1 ARRB1 FRG2 ZW10 CLIC5 CDH9 ZSCAN4 RP9 LYN PCDH15 DRD1 TTF1 ACAT1 MTM1 USH1C BCL2 RCOR1 HGS PARL GET3 OMD GRIA2 TMED2 MCCC2 GOLPH3 DPPA3 MMP2 SLITRK1 EXOSC5 COX15 HNF1B ARFGAP3 CBFB SYK CEACAM5 PPIB ARF5 PI4K2B H2AB1 PCMT1 CSNK2A2 KIF2B CNTNAP2 DR1 PRAMEF1 AUH DNAJC10 IFNA1 MMP9 ST3GAL4 CASR MBD3L2 CNGA3 RFX6 VPS33B UBL4A ONECUT1 LEFTY2 SH3GL1 TAS2R7 BACE1 CAPZA2 PRAMEF9 INPP4A F11R MYT1L MAFB PRAMEF11 USH1G COPE CDH10 KERA TAS1R2 EMD SERP1 FIS1 SULF1 RHO SPRY1 MRGBP TDP2 USH2A CDK1 ATP23 FCGR2A TTC8 GABARAPL2 STXBP5L GABRQ RER1 YWHAQ DPPA2 CTSK
Column: Table5.XLSX-Sheet1-Unnamed_4
Caption: Click here for additional data file

Genes (53): PLA2G4F COPS2 PLB1 KITLG FGF7 NARS2 VRK1 CARS2 EFTUD2 PLA2G4A RBX1 CUL5 ALOX15B KHSRP SMNDC1 TAF13 MMP9 DARS2 CYP2B6 GAN ESR1 BAX CDK2 SNRNP25 TAF1L GTF2E2 KLHL40 SSRP1 ALOX15 SRSF7 MMP2 DDB2 SPOP SHBG CYP4F8 SACM1L TOP2B COMMD10 CCR2 RAP1A IARS2 SUPT3H CUL4A KCTD2 SMURF1 GAB2 CXCL10 ORC2 DCUN1D5 RARS2 GTF2A2 PLK1 CRP
Column: Table5.XLSX-Sheet1-Unnamed_8
Caption: Click here for additional data file

Paper: PMC10272621
